Paper: PMC12676498
Source: Rummagene, which extracts columns of genes from supplementary tables. Genes are given as human symbols even where the study used another organism, and not in the table's order.

Column: ao5c09407_si_001.pdf-4-Unnamed_0
Genes (6): C2, C4A, C6, RLN2, C5, C3
